Gene lists read by software from the paper's tables and supplementary files (Rummagene). Names were converted to human gene symbols, whatever the organism studied; row order is not kept.

Genes (204): ABI1, ABL1, ABR, ACHE, ACTN1, ACTN2, ADAM23, ADD3, ADGRB1, ADGRB3, ADRA2A, AKAP9, ANO1, AP2B1, APBA2, ARF6, ARFGEF2, ARHGAP44, ARHGEF7, ATP2B2, BAIAP3, C1QL2, C1QL3, CACNA1B, CACNA1H, CACNB2, CACNB4, CACNG5, CADPS, CALB2, CAP2, CAPRIN1, CASKIN1, CFL1, CHRNA3, CHRNA5, CHRNB3, CLPTM1, CLSTN2, CNIH2, CNN3, CPLX2, CRKL, CTBP2, CYTH2, DBN1, DISC1, DLG1, DMXL2, DNM1, DNM1L, DOC2A, DOC2B, DOCK10, DOCK7, DRD2, DYNLL2, EIF2S1, EIF4G2, EIF5A, EIF5B, ELAVL2, ELAVL4, EPHB1, EPS15, ERC1, EZR, FAM81A, FBXL20, FBXO2, FEZ1, FRRS1L, FUBP1, GABRA5, GABRG3, GRID1, GRID2IP, GRIK2, GRIK3, GRIK4, GRIN2C, GRIN3B, GRIP2, HNRNPF, HNRNPH1, HNRNPU, HOMER2, HOMER3, HPCA, HSP90AA1, HTR1D, IGF1R, IL1RAP, ITGB4, KCNC1, KCND2, KCNMB4, KCNQ5, LAMA5, LPAR1, MAP2, MAP2K1, MARCKSL1, MDGA2, MPDZ, MYO5A, MYO5B, MYO9A, NEFL, NGDN, NOS1AP, NRG1, NRG2, NSG1, NTN1, NTRK2, NTRK3, OPRD1, OPRK1, PABPC1, PACSIN2, PAK6, PDE4A, PFN1, PLCG1, PLXNA4, PLXNC1, PLXND1, PNKD, PORCN, PPA2, PPP1R9B, PPP3CA, PRKAR2B, PRKCD, PRR7, PRRT2, PTPRA, PTPRN2, PTPRO, RAB1A, RAB27B, RAB3B, RIMS1, RIMS2, RIMS4, RNF19A, ROGDI, RPL22, RPL23A, RPL27, RPS15A, RPS26, RPS6, RPS6KA1, RPS6KB1, RPS8, RTN3, SCRIB, SEMA3F, SFPQ, SHANK1, SHANK3, SHISA7, SKP1, SLC16A3, SLC17A6, SLC18A2, SLC29A1, SLC2A3, SLC2A4, SLC30A3, SLC32A1, SLC6A17, SLC6A5, SLC6A6, SLC6A7, SLC6A9, SPTBN1, SST, STAU2, STON2, STX12, STX6, SYNJ1, SYNPR, SYT10, SYT12, SYT2, SYT6, SYT9, TDRD6, TENM4, TENT2, TERF2, TNC, TPD52, TRIM9, TSC1, VAMP3, VAPA, WNT3A, YWHAG, YWHAZ
Column: 41467_2022_35749_MOESM5_ESM.xlsx-Sup_Data_3-Sup_Data_3_Synaptic_Genes_with_Increased_H3K4me3_Occupancy_at_Promoters_in_P301S_Tau_Mice; 41467_2022_35749_MOESM5_ESM.xlsx-Sup_Data_3-Unnamed_1
Caption: Among the genes with increased H**3**  Supplementary Data 3

Paper: PMC9822922
